Paper: PMC3540078
Gene lists read by software from the paper's tables and supplementary files (Rummagene). Names were converted to human gene symbols, whatever the organism studied; row order is not kept.

Column: pone.0053018.pdf-5-Unnamed_5
Genes (9): ALB, APOA2, AZGP1, CST4, HP, LACRT, LCN1, LTF, SERPINA1
